Paper: PMC2965714
Gene lists read by software from the paper's tables and supplementary files (Rummagene). Names were converted to human gene symbols, whatever the organism studied; row order is not kept.

Column: 1756-9966-29-134.nxml--Unnamed_0
Caption: inhibitory receptor specific for autologous HLA class I which prevents cytotoxicity against autologous cells [**2**]  Phenotypic changes on human NK cells after 14 days of expansionActivating receptorsDNAM-1NKG2DNKp46NKp44NKp30Inhibitory receptorsKLRD1NKG2AKIR3DL1KIR3DL2/3LIR1
Genes (7): CD226, KIR3DL1, KLRC1, KLRD1, KLRK1, LILRB1, NCR3
